Paper: PMC10857093
Gene lists read by software from the paper's tables and supplementary files (Rummagene). Names were converted to human gene symbols, whatever the organism studied; row order is not kept.

Column: nutrients-16-00425.nxml-Table_4-ATNC
Genes (5): COMT, GSTM1, MGMT, NQO1, XRCC1

Column: nutrients-16-00425.nxml-Table_4-Unnamed_3; nutrients-16-00425.nxml-Table_4-Unnamed_6
Genes (6): COMT, GSTM1, GSTT1, MGMT, NQO1, XRCC1

Column: nutrients-16-00425.nxml-Table_7-Unnamed_0
Genes (17): AMER1, CBFA2T2, COG8, COQ3, FBXO32, FUBP1, GZF1, HEATR3, HGH1, IL1RAP, NOP2, PPFIA3, PREB, SLMAP, SNRPE, TANGO6, TOMM40
